Gene lists read by software from the paper's tables and supplementary files (Rummagene). Names were converted to human gene symbols, whatever the organism studied; row order is not kept.

Genes (10): ATAD3A, BDH1, CCNJL, HEMK1, HFE, KMO, LGALS8, RBKS, TUSC2, UPP1
Column: 1752-0509-7-S3-S8.nxml--Gene
Caption: Table **2**  Description of the selected gene features between short-term and long-term survival group in GBMRAGEATAD3AHEMK1KMORBKSCCNJLLGALS8UPP1BDH1HFETUSC2

Paper: PMC3852212
